Paper: PMC10219330
Source: Rummagene, which extracts columns of genes from supplementary tables. Genes are given as human symbols even where the study used another organism, and not in the table's order.

Column: ijms-24-09101.nxml--Potential
Caption: nine miRNAs was selected: hsa-miR-16-5p, hsa-miR-20a-5p, hsa-miR-34a-5p, hsa-miR-125b-5p, hsa-miR-130b-3p, hsa-miR-145-5p, hsa-miR-150-5p, hsa-miR-155-5p, and hsa-miR-320a-3p (**Table 3**)  Selected miRNAs targeting proteins implicated in prostate cancerCCND1MYCTP53STAT3EGFRVEGFA
Genes (6): CCND1 EGFR TP53 VEGFA STAT3 MYC
